Gene lists read by software from the paper's tables and supplementary files (Rummagene). Names were converted to human gene symbols, whatever the organism studied; row order is not kept.

Genes (33): AIM2, CASP1, CASP3, CASP4, CASP5, CASP6, CASP8, CASP9, ELANE, GPX4, GSDMA, GSDMB, GSDMC, GSDMD, GSDME, IL18, IL1B, IL6, NLRC4, NLRP1, NLRP2, NLRP3, NLRP6, NLRP7, NOD1, NOD2, PJVK, PLCG1, PRKACA, PYCARD, SCAF11, TIRAP, TNF
Column: Table1.DOCX-1-Genes
Caption: Click here for additional data file

Paper: PMC9998516
